Paper: PMC13616352
Source: Rummagene, which extracts columns of genes from supplementary tables. Genes are given as human symbols even where the study used another organism, and not in the table's order.

Column: ADVS-9999-e77897-s004.xlsx-Sheet_1-Unnamed_6
Genes (497): HLA-B, UBE2L6, KRTCAP2, PCSK1N, PCLAF, SERPINA3, DBI, GGCT, IFIT2, KRT80, MAFF, CCNL1, SMIM22, SEM1, PKM, ISG20, MYO1B, GTF2H5, PPP1R15A, PRC1, ACTN1, S100A10, IER3, GLUL, PFKP, H1-4, NDUFB4, IL32, MCM7, PEG10, ISG15, TMEM176A, IGF1R, CDK1, PMAIP1, LGALS1, ECT2, JPT1, MGP, JUN, RPA3, HSPA6, EFNA1, EGLN3, KIF20B, ANKRD37, CYB5A, YBX1, PLP2, DTYMK, TUBB, ATF3, TRIM47, H2AZ1, TACSTD2, SOCS3, MAST4, RIGI, SDC1, PSMB9, TMEM106C, IFI27L2, BLVRB, DUSP5, TFF1, HMMR, ATP5MK, PARP9, CCN1, COX6B1, HLA-F, NDUFB3, SCGB2A2, RND1, SOX9, C19orf33, PCNA, ZWINT, NDUFAB1, SSR4, H2AZ2, COX7B, RANBP1, FTL, GFRA1, PRSS23, IFI35, H2AJ, HLA-A, CHPT1, RPL39L, CCDC74A, BHLHE40, CDCA3, GMNN, LGALS3, ARPC1B, RPL31, NAMPT, MND1, PGK1, KRT10, S100A6, IFITM3, HMGB3, ATAD2, CENPF, CSRP1, OASL, COX14, YWHAH, MAGED2, CPEB4, KRT8, UGDH, PIM3, S100A9, GSTM3, CD24, MAP3K8, LMNA, DDX5, TUBB2A, ADIRF, MDK, PRLR, NUF2, CCL28, SERPINA1, PDLIM5, NME1, RPS27L, DDX60, CEBPD, EGR1, IL20, ACTG1, IFI27, ID2, MCL1, MYL12A, ANKRD30A, CLDN3, SFN, EMP3, RAB32, SCGB1D2, NOP10, PSMB3, OAS1, WEE1, NDUFAF8, TUBA1A, UQCRQ, SP100, NR4A2, TOP2A, MX1, TGIF1, CCNB1, MKI67, NDUFA12, IGFBP5, ARL5B, CTSD, ABHD2, DNAJC9, STAT1, TPM1, SOX4, TSC22D3, TRIB1, RAD21, PDLIM1, CENPN, IER5, DNAJC12, ELOB, IFIT1, MGST1, RRM2, UBC, COX6C, RHOV, HLA-E, TSC22D1, SLC39A6, IER2, NCOA7, AREG, HERPUD1, ARL6IP1, RRAS, UBE2T, TIPARP, TAGLN2, CST3, RUNX1, TFF3, NR4A1, MYC, COXFA4, ACTB, CRIP1, TIMP3, KLF4, FSTL3, CSRNP1, NME2, ATOX1, BBC3, MARCKS, PSME2, CDKN3, IRF9, CD44, RGS16, YEATS4, TES, DUSP1, H1-10, CITED4, DLGAP5, PERP, CCNB2, TYMS, KRT23, PKIB, HSPA5, RPL23, HSPB1, TMEM45A, ELF3, TCIM, FLNA, RND3, TM4SF1, NDRG1, ATP5MC1, BAMBI, PARP14, TUBA1C, STC2, LGALS3BP, KRT7, TOB1, RHOBTB3, CD74, H4C3, EIF2AK2, POLR2K, SMC4, SELENOP, DHFR, SRSF5, ANPEP, ERBB2, TYMP, CSTB, AZGP1, ITGB4, JUND, ETS2, TMEM265, RPS20, MYL12B, DTX3L, ITM2B, DNPH1, PLAT, FOS, RARRES1, PBK, LSM5, MYH9, H2BC11, PTTG1, PHLDA3, GADD45B, SQSTM1, UBE2S, IFITM2, BAG1, MCM3, CLDN4, COX7C, ZFP36, IRF1, BATF, S100A16, ZNF331, BTG2, TIMP1, MRPS21, KLF6, TIMP2, CENPM, SLC25A5, GINS2, ZYX, TNFAIP3, IFI44L, TPX2, LY6E, CFB, CCDC34, IGFBP3, POLR2L, PMEPA1, ZNF552, NASP, CXCL8, S100A14, WFDC2, ID1, RASD1, MAD2L1, GSN, IER5L, COX7A2, CENPU, NICOL1, BBLN, NDUFA3, OAS2, CISD3, IFIH1, VIM, RPS13, PEBP1, IGFBP4, RPS26, TPM4, IFIT3, NUDT1, ESCO2, COPS9, NUSAP1, HSPA1A, MCM4, RBP1, CCND1, SAT1, CD59, IRF7, COX5B, FOSB, SPTSSB, XBP1, CLIP1, MRPS30, BCL2, RNF213, LDHA, ZFP36L2, MUCL1, HINT1, GADD45A, SP110, FXYD3, POLR2I, FHL2, H1-5, ITPKC, HLA-DRA, EZR, PYCARD, KLF10, NNMT, CSTA, MACF1, VMP1, NUPR1, MGLL, NUCB2, CKLF, TUBA1B, ID3, IFITM1, LMNB1, BIRC5, AFF3, AGR2, KLF2, CKS2, AGR3, EGR3, SKIL, SNRPN, RAD51AP1, MIDN, HMGN2, TPPP3, NDUFC2, H1-3, ATF4, PHLDA2, RHOB, NFKBIA, SMC2, HELLS, CENPW, DDT, TMPO, OPTN, TK1, ANP32E, MUC1, COXFA4L3, APLP2, HES1, CLSPN, HMGB1, H2AC6, CPB1, SEC61G, TNFSF10, JUNB, BMPR1B, DNAJA1, DUT, B2M, BTG1, ASPM, ZNFX1, CALML5, TAP1, CEBPB, H3C2, IFI6, WWP1, GPRC5A, SUB1, S100A13, GDF15, HNRNPU, MT1E, HLA-C, KIF11, RAB11FIP1, COX17, UBE2C, SIVA1, NDUFA1, NRIP1, ANXA1, HSPA1B, ZFAND5, ATP5F1E, RRM1, DDX3X, CDC20, ATP5PD, RPS2, PLAAT4, BST2, VEGFA, ANXA2, MT2A, TNFRSF12A, DNAJB1, XAF1, RACGAP1, TUBB3, SH3BGRL3, CARHSP1, ANLN, IFI44, HSP90AA1, ZFP36L1, DCXR, RPL18A, SAMD9, KPNA2, CKS1B, TACC3, STMN1, DDIT3, OAS3, HMGB2, S100P, PALLD, SLC3A2, IL6ST, MIEN1, PHF19, DEK, ASPH, PPDPF, APOL6, TUBB4B, PARD6B, MIDEAS, PLSCR1, GAPDH, HSBP1, PSMB8

Column: ADVS-9999-e77897-s001.xlsx-Sheet_1-Unnamed_6
Genes (371): LOXL2, RGS2, SMYD3, RAMP1, HOXC10, LAIR1, ITPR2, S100A11, RGS4, KLF6, PTN, SAMD9L, XBP1, BOC, EPS8, RUNX1T1, CX3CR1, C1QA, TAGAP, MPP1, SERPINE1, ARL4C, GNG11, RFLNB, GIMAP4, TNFAIP3, GADD45B, UQCRQ, RBMS3, H1-2, SPINK1, HEXB, PPP1R15A, ERO1A, MSR1, TACC1, C1QB, TIMP3, MT1X, P4HA1, EGLN3, NDUFAF8, SCD, MT2A, COMP, NUPR1, OAS3, CD69, SPON2, CCL2, TCIM, GAPDH, RAB42, NCEH1, CCL3L1, RGCC, ADIRF, UBE2V2, LGMN, CCL4, SGK1, IGFBP2, PCDH18, FGF7, PPARG, PLA2G7, CEBPD, FDX1, TUBA1B, CALB2, ZNF331, IGFL2, PTGS2, EMP1, ZFP36L2, DUSP1, BHLHE40, TCF4, COTL1, KLF10, AXL, CCL3, APOE, LAPTM5, TBX3, NR2F2, IL1RN, ENG, GM2A, PPP1R14A, TGFBI, RPL23, RAB20, JUN, MAFF, TIMP2, IFIH1, TNF, CALHM6, HTRA1, SERPINE2, NPC2, MT-ND6, LAMC3, LHFPL2, TUBA1C, SKA2, PLD3, ELF3, CA12, RIPK2, SPP1, PLEK, TRPS1, SLAMF7, ACP5, CCND1, COL4A2, LDHA, SPRY2, COL15A1, HSPB1, ZFP36L1, PPDPF, BST2, RGS10, CDC42EP3, GPR183, MAGED2, PDGFD, MACC1, CSF1R, TCEA3, EIF4EBP1, DLC1, STC1, PI16, AMPD3, SOCS3, LGALS3BP, TGIF1, PKM, ADAM28, ALDH1A3, LY6E, NDRG2, BLVRB, CENPX, FABP5, TOB1, ACTG1, BCL2A1, ID1, S100A6, ME2, TNN, CCL18, HTRA3, MME, MX1, DAB2, PMP22, FCER1G, CCDC170, SBSPON, CDCP1, MYLIP, PLIN2, GIMAP7, SERPINB9, RGS1, ALOX5AP, ITGA5, ISM1, PAK1, LCP2, ITGA4, BAG3, SLC5A3, IFI27L2, MGAT1, F2RL2, IRS2, DRAM1, FNDC3B, CCL8, HERPUD1, MSN, EMP3, PLAAT4, CLDN7, EPYC, IFIT3, STRA6, PLOD2, COX7A1, NDRG1, MT1E, CTSD, PTPRE, ABI3, HSPA1A, PLD4, DSE, C3, ENTPD1, OAS2, HES1, HAMP, LAMA2, SH2B3, P2RY13, CD82, PMEPA1, PLAUR, PALMD, PTGES, IER5, H2AZ2, PLP2, VAMP5, NFKBIA, CXCL14, CD68, PTGER4, SNX10, FTL, NR4A1, MGP, RUNX3, S100A16, TSHZ2, GAMT, IER3, TIMP1, DUSP2, H1-0, IFIT1, NFKBIZ, AKAP12, CYBB, CYP27A1, HGF, GRN, GCHFR, SLC7A8, HSP90AA1, C5orf46, RBP1, CCL11, RGL1, LGALS1, TNFRSF21, GPNMB, IFI30, VEGFA, FBXO32, OLFML3, OAS1, RSAD2, VIM, CSF2RA, RAB32, APOD, S100A10, NME4, BNIP3, SESN3, USP18, CAPG, LOX, IGF1, PDLIM4, PRDM1, CTSK, FREM1, SDS, IFI44L, HSPA1B, H2AZ1, SLC16A3, IL1B, MT1M, PRNP, LEPR, CD34, IFIT2, SLC2A1, CD80, PLAAT3, SAMD9, ID3, GSN, HMOX1, CLDN1, APOC1, LIPA, CA9, MGLL, MX2, TRIB1, ATF3, PHLDA1, OTUD1, CD83, ECE1, NRN1, NR4A3, FCGBP, UPP1, FBP1, ZEB1, METRN, ISG15, SFRP1, PFKP, AREG, IL32, EDNRA, CTSL, RILPL2, CXCR4, MGST3, IGFBP4, NME2, IFI27, NR2F1, TPM1, IFI6, TMEM158, ITM2A, TMEM45A, CRIP1, SLC15A3, RGS5, CSTB, STMN1, HOPX, DNAJB4, GPR84, FTH1, IFI35, COX6C, FZD8, TREM2, PDE4B, SATB1, SLC43A3, ANXA2, F2R, SPRY1, NR4A2, SLC11A1, HILPDA, LGALS3, CREG1, RASGEF1B, IER2, PHGDH, PSAP, S100A14, CLEC2B, CTSB, CCL4L2, CCR1, ASAH1, CPE, NR1H3, GPX8, TNC, RPL19
